Gene lists read by software from the paper's tables and supplementary files (Rummagene). Names were converted to human gene symbols, whatever the organism studied; row order is not kept.

Genes (54): ABCA12, ABCG1, ANGEL1, ANK2, APOBEC3A, ARF6, ATP8B2, BLOC1S6, CALHM2, CMKLR2, DUSP2, EPDR1, FAM161B, FMR1, GABARAP, GCLC, HERPUD1, HNF4A, IFIT2, INHBE, LAMP3, LAMTOR3, LIMS1, MKX, MT1E, MT1F, MT2A, NDE1, NOP9, NUPR1, PDIK1L, PGRMC2, PKD2, PLEKHG1, PLXNC1, PTGR2, RALGAPA2, RBM38, RNMT, RUNX2, SCAI, SH3BP5L, SLC16A5, SLC22A11, SLC39A10, SLIT1, SMNDC1, SPIRE1, TMEM39A, TXNIP, XDH, ZBTB42, ZBTB7C, ZNF440
Column: peerj-11-15459-s006.xlsx-Sheet1-Unnamed_4; peerj-11-15459-s006.xlsx-Sheet1-Unnamed_5
Caption: GO annotation of DEGs response to LPS and poly(I:C) exposure  Click here for additional data file

Genes (6): APOBEC3A, ARF6, INHBE, MT1E, MT2A, SLC39A10
Column: peerj-11-15459-s001.xlsx-Sheet1-x
Caption: qPCR validation  Click here for additional data file

Genes (6): GABARAP, IFIT2, LAMTOR3, PLXNC1, RUNX2, SPAG7
Column: peerj-11-15459-s001.xlsx-Sheet1-x_1
Caption: qPCR validation  Click here for additional data file

Genes (17): BLOC1S6, GABARAP, IFIT2, LAMTOR3, PDIK1L, PLXNC1, PRNP, RALGAPA2, RNMT, RUNX2, SH3BP5L, SLC16A5, SMIM15, SMNDC1, SPAG7, ZBTB42, ZNF440
Column: peerj-11-15459-s002.xlsx-Sheet1-Table_S2_Differentially_expressed_genes_DEGs_in_Caco-2_cells_under_poly_I_C_stimulation; peerj-11-15459-s002.xlsx-Sheet1-Unnamed_1
Caption: control groups, among them, nine were up-regulated, while eight were down-regulated (Fig. 1B and **Table S2**)  Differentially expressed genes (DEGs) in Caco-2 cells under poly(I:C) stimulation  Click here for additional data file

Genes (61): ABCA12, ABCG1, ADM2, ANGEL1, ANK2, APOBEC3A, ARF6, ATP8B2, CALHM2, CDKN2B, CMKLR2, DUSP2, ENTPD5, EPDR1, FAM161B, FAM167A, FICD, FMR1, FRMD8, GCLC, HERPUD1, HNF4A, INHBE, KIAA0513, KIAA0753, KLHDC7B, KRT3, LAMP3, LIMS1, MAOA, MKX, MT1E, MT1F, MT1X, MT2A, NDE1, NOP9, NUPR1, PGRMC2, PKD2, PLEKHG1, PMF1-BGLAP, PTGR2, RBM38, RPL17-C18orf32, SCAI, SEL1L, SLC22A11, SLC39A10, SLIT1, SPAG7, SPIRE1, SYNE1, TMEM267, TMEM39A, TSC22D1, TSC22D3, TVP23C-CDRT4, TXNIP, XDH, ZBTB7C
Column: peerj-11-15459-s005.xlsx-Sheet1-Table_S1_Differentially_expressed_genes_DEGs_in_Caco-2_cells_under_LPS_stimulation; peerj-11-15459-s005.xlsx-Sheet1-Unnamed_1
Caption: expressed genes, corresponding to 18 up-regulated and 52 down-regulated genes, respectively (Fig. 1A and **Table S1**)  Differentially expressed genes (DEGs) in Caco-2 cells under LPS stimulation  Click here for additional data file

Paper: PMC10257391
